Paper: PMC8261504 (part 115 of 183)
Source: Rummagene, which extracts columns of genes from supplementary tables. Genes are given as human symbols even where the study used another organism, and not in the table's order.

Column: ADVS-8-2101458-s006.xlsx-S_Table_8_1_TCGA-Unnamed_92
Caption: Supporting Table 8.1  Click here for additional data file
Genes (1269): AACS, AARSD1, ABCB8, ABCC3, ABCD2, ABCG1, ABI3BP, ABLIM2, ACADS, ACBD4, ACE2, ACLY, ACO1, ACP3, ACSL3, ACTA2, ADGRA3, ADGRG2, ADGRV1, ADM, ADORA1, ADRB1, AGFG1, AGPAT2, AHCYL2, AHNAK, AHRR, AHSA1, AKAP1, AKAP12, AKAP17A, AKAP7, AKT2, ALDH1A1, ALDH3B1, ALDOC, AMD1, AMMECR1, ANKRD17, ANKZF1, ANPEP, ANXA1, ANXA13, ANXA9, AP3S2, AP4S1, AP5M1, APBB2, APLP1, APLP2, APOA2, APOC4, APOE, APOF, APOL4, APOL6, ARAP3, AREG, ARF4, ARFGEF2, ARG1, ARHGAP29, ARHGDIB, ARHGEF17, ARHGEF2, ARHGEF25, ARID4A, ARIH1, ARL4C, ARMH4, ARPC1A, ARPC1B, ARPC3, ARPC4, ARSB, ARSF, ASAP1, ASS1, ATAD2, ATP11A, ATP1B3, ATP2A1, ATP2A2, ATP2A3, ATP2C1, ATP5MC1, ATP6V0D2, ATP6V1F, ATP6V1G1, AVL9, B3GALT5, B4GALT1, B9D1, BAD, BAIAP2, BAIAP2L1, BBIP1, BBS1, BCAR3, BCAS1, BCKDK, BCL3, BDKRB2, BEX2, BHLHE40, BHLHE41, BIRC3, BLTP3A, BMAL2, BMP8B, BMPR1A, BOC, BORA, BPHL, BRAP, BRCA1, BRCA2, BRD1, BRMS1, BTC, BTG1, BTRC, BUB1, C11orf96, C1orf198, C1orf21, C21orf91, C2orf72, C4orf33, C5AR1, CA12, CA2, CACNA1C, CACNA1G, CACNA2D2, CACNG1, CALD1, CALR, CAPZA2, CAPZB, CASP1, CASP6, CASP8, CASP8AP2, CAV1, CAV2, CBS, CBX5, CCDC141, CCDC6, CCDC71L, CCL2, CCL20, CCL7, CCNA1, CCNB1IP1, CCND2, CCNE2, CCNI, CCP110, CCR2, CD109, CD151, CD24, CD248, CD300LF, CD3D, CD46, CD48, CD59, CD68, CDC16, CDC25C, CDC42EP3, CDC42SE2, CDC45, CDCA4, CDCA7, CDH13, CDH23, CDH9, CDHR1, CDK1, CDK2AP1, CDK2AP2, CDKN1A, CDKN2A, CDKN3, CDS2, CDV3, CEACAM6, CEBPB, CEBPG, CELF1, CENPN, CENPV, CEP57, CEP85, CFAP298, CHEK1, CHMP3, CHMP4B, CHPT1, CHRD, CHRNA1, CHRNB3, CHST11, CIAO3, CISH, CKAP5, CKMT2, CKS1B, CKS2, CLASP2, CLDN4, CLDN5, CLDND1, CLEC2B, CLP1, CLPTM1L, CLSTN2, CMBL, CNNM1, CNTN2, COBL, COG2, COL15A1, COL5A2, COL7A1, COL8A1, COLEC12, COMMD5, COPS5, COQ4, CORO1C, CORO7, COX17, COX7C, CPD, CPVL, CRAMP1, CRB1, CREB3L2, CRELD1, CRHBP, CRIM1, CRK, CRYAB, CRYL1, CSHL1, CTAG2, CTBS, CTHRC1, CTNNB1, CTNND1, CTSC, CTSG, CTSK, CTSS, CTXN3, CXCL1, CXCL11, CXCL13, CXCL3, CXCL9, CXCR4, CXorf58, CYB5A, CYC1, CYCS, CYP26B1, CYP51A1, DAPK1, DBN1, DCAF13, DCC, DCK, DCLK1, DCLRE1A, DCN, DCT, DCXR, DDAH2, DDIT3, DDIT4, DDX21, DENND5A, DEPP1, DERL1, DGCR8, DHRS7, DHX29, DKC1, DKK3, DLAT, DLGAP2, DLGAP5, DLX4, DMD, DMP1, DNAAF1, DNAI2, DNAJB9, DNAJC22, DNAJC3, DNLZ, DNM1, DNM3, DOCK5, DOLPP1, DPH2, DPP7, DPYD, DRD2, DSG2, DST, DTYMK, DUOXA1, DUSP19, DYRK1A, DZIP1, E2F1, ECI1, ECM2, ECRG4, EDEM1, EDIL3, EDN1, EDNRA, EDNRB, EFHB, EFNA1, EFR3A, EGFL6, EGFR, EHD2, EHF, EID1, EIF2S1, EIF3C, EIF3G, EIF4E, EIF5B, ELAPOR1, ELK3, ELOA, ELOB, ELOVL6, EMB, EMP1, ENG, ENPP1, ENSA, EP300, EPAS1, EPHA3, EPHA4, EPHA7, EPHB1, EPHB3, EPHB4, EPHX1, EPN3, EPRS1, EPS15, EPS8, ERFE, ESR1, ETS1, EXOSC4, EZH2, F2R, FABP4, FABP5, FABP7, FADS3, FAM131A, FAM149A, FAM169A, FAM174A, FAM3B, FAM3C, FAM8A1, FARSA, FAT1, FBXL6, FBXW2, FBXW7, FCER1A, FCGRT, FCHO2, FCHSD2, FCMR, FCN1, FEN1, FGA, FGD6, FGF13, FGF17, FGF21, FGF3, FGF9, FGFR3, FGFRL1, FHL1, FKBP14, FLCN, FLRT2, FLT1, FLYWCH2, FNBP1, FOS, FOSL2, FOXJ3, FOXK2, FOXP1, FPR2, FPR3, FRMD4B, FRMD6, FTH1, FTL, FXYD3, FYB1, FYN, FZD1, FZD10, FZD5, G6PD, GABARAPL1, GABRE, GABRP, GADD45A, GAL, GALK1, GALT, GATA1, GATA3, GBP2, GBP4, GCHFR, GCNT2, GDAP1L1, GDF15, GEMIN2, GFRA2, GGA2, GGTLC1, GHR, GLS, GLT8D2, GLTP, GM2A, GMNN, GNAI2, GNB5, GNG11, GOLGB1, GP9, GPC1, GPC3, GPD2, GPM6B, GPNMB, GPR153, GPR155, GPR161, GPR17, GPR39, GRB2, GRB7, GRIN1, GRIP1, GSAP, GSE1, GSN, GSTA4, GSTM5, GTF2E2, GTF2IRD2, GUF1, GZMB, H1-0, H2AC18, H4C13, H4C2, H4C3, H4C5, H6PD, HACD1, HAGHL, HAMP, HBD, HBZ, HCCS, HDGFL3, HERPUD1, HES6, HID1, HILPDA, HK2, HLA-A, HLA-DMB, HLA-DRB1, HMBOX1, HMCN1, HMGA2, HNRNPLL, HOXA4, HP, HRAS, HROB, HS3ST2, HS6ST3, HSP90B1, HSPA8, HUWE1, HVCN1, HYCC1, ICAM4, IDI1, IDI2, IFI16, IFI30, IFIT3, IFITM1, IFNA17, IFNGR1, IFT25, IGF1R, IGF2BP3, IGFBP3, IGFBP4, IGLL1, IHH, IKZF1, IL10RB, IL12A, IL13, IL13RA2, IL32, IL6ST, ILDR2, ILF3, IMPA2, IMPDH1, ING5, INS, INSIG2, INSL3, IPMK, IQGAP2, ISG20, ISG20L2, ITGA1, ITGA10, ITGA4, ITGA8, ITGAM, ITGB8, ITM2A, ITPR2, ITSN1, JMJD1C, JMJD6, KANK3, KAT6B, KATNBL1, KBTBD11, KCND1, KCNK15, KCNK9, KCNN2, KCNV1, KCTD4, KCTD6, KDM4B, KHSRP, KIF15, KIF18A, KIF22, KIF2A, KIF2C, KIF4A, KIFBP, KIFC1, KISS1, KIT, KLC1, KLC3, KLF1, KLF5, KLHL24, KLHL42, KPNA2, KPNA6, KRCC1, KRT12, KRT19, KRT35, KYNU, LAMA1, LAMP3, LAPTM4A, LASP1, LAT, LAT2, LBH, LCAT, LCE3C, LCN2, LDHA, LDLR, LGALS2, LGALS8, LGMN, LIG4, LIMCH1, LIMK2, LIMS1, LIN7A, LIX1, LMAN2L, LMO4, LMO7, LPAR4, LPXN, LRP5, LRRC8D, LSM3, LSP1, LTA, LTBP1, LY6D, LYN, LYPLA1, LYSMD3, MAFG, MAGEB1, MAGEH1, MAL, MAN2C1, MAOA, MAP1LC3B, MAP2K1, MAP3K8, MAPK11, MAPK13, MAPK3, MAPK8, MAPKAPK2, MARCKSL1, MBNL1, MBTPS2, MCEMP1, MCM2, MECOM, MECP2, MED11, MEIS1, METTL18, METTL2B, MGST1, MICB, MID1, MLLT10, MLLT3, MLNR, MLXIPL, MME, MMP2, MMP24, MMS22L, MND1, MNDA, MNS1, MOBP, MORF4L2, MPDZ, MPHOSPH6, MRE11, MRGBP, MRPL12, MRPL19, MRPL28, MSANTD2, MT1H, MT1HL1, MT2A, MT3, MTCP1, MTERF4, MTF2, MTHFD2, MTMR4, MTRF1, MTUS1, MYC, MYCBP, MYD88, MYH6, MYO1G, MYOF, NAE1, NAMPT, NAP1L4, NASP, NCAPH, NCAPH2, NCOA3, NDRG1, NDUFA10, NDUFA3, NDUFA9, NDUFAB1, NDUFB4, NDUFS2, NDUFS4, NDUFV2, NECTIN4, NEDD9, NEFL, NEK6, NEUROG3, NFATC1, NFATC3, NFE2L2, NFE2L3, NFIB, NFKB1, NFKBIA, NFYA, NHEJ1, NIBAN1, NIBAN2, NID2, NIPA2, NME1-NME2, NME4, NMT1, NMU, NNT, NOLC1, NONO, NOP2, NOTCH1, NOX1, NPBWR1, NPC2, NPNT, NPPB, NR1D1, NR2F2, NRARP, NRG1, NRIP1, NRP1, NSL1, NUCLEOLIN, NUDT9, NUF2, NUMB, NUP107, NUP155, NUTF2, NXN, NYNRIN, ODC1, OFD1, OGFOD3, OGFR, OLFML2A, OR13C8, OR2T11, OR4L1, OR8K3, ORC1, P3H3, PADI4, PAK2, PALM, PAM, PARK7, PARP12, PARVA, PASK, PAX2, PBK, PBX3, PCBP1, PCCA, PCDH18, PCDHGA10, PCDHGB4, PCF11, PCLAF, PCM1, PCOLCE2, PDCD10, PDCD4, PDE1A, PDE5A, PDGFA, PDGFRA, PDIA4, PDIA6, PDLIM7, PDPN, PDXK, PDXP, PEBP1, PECAM1, PEDS1-UBE2V1, PES1, PGF, PHACTR1, PHACTR4, PHF2, PHLDA3, PI4K2B, PICALM, PIDD1, PIGQ, PIGW, PIK3AP1, PIK3CB, PIK3R1, PIM2, PIMREG, PIPOX, PKHD1, PKIA, PKP3, PKP4, PLA1A, PLA2G6, PLAAT3, PLCG2, PLEKHG1, PLG, PLIN3, PLN, PLOD2, PLPP1, PLSCR1, PMM1, PMP22, PNPLA8, POLH, POLR2C, POLR2G, POLR3E, POLR3H, POMT2, PON2, POP1, POPDC3, POU2F2, PPA2, PPARG, PPBP, PPCS, PPIF, PPM1E, PPM1K, PPP1CB, PPP1CC, PPP1R1B, PPP1R2, PPP1R27, PPP2CA, PPP2R1B, PPP2R2D, PPP2R5A, PPP3CC, PREP, PRIM2, PRKAG2, PRKAR2B, PRKCD, PRLR, PRMT7, PRPF19, PRPF38A, PRPSAP2, PRR13, PRRG4, PRSS23, PSG9, PSMA4, PSMA5, PSMA6, PSMB7, PSMC1, PSMC3, PSMD9, PSME2, PTGER3, PTGS1, PTHLH, PTK2B, PTMS, PTP4A3, PTPN22, PTPRC, PTPRM, PTPRO, PTTG1, PUS1, PVALB, PVR, PXN, PYGM, PYHIN1, PYY, RAB11A, RAB40B, RAB4A, RABGAP1, RACGAP1, RACK1, RAD1, RAD51AP1, RAD52, RAD54L, RAN, RANBP2, RANBP6, RAPGEF1, RARA, RARB, RASD1, RASEF, RASGRP2, RASIP1, RASSF4, RB1, RBBP6, RBBP7, RBBP8, RBM18, RBM22, RBM42, RBM4B, RCC1, RCC2, REC8, REEP5, REPS2, RERG, RET, RFC1, RFC3, RFC5, RGL2, RGMB, RHOBTB1, RHOQ, RIDA, RIN1, RIOX2, RIT1, RNASE4, RNASEH1, RNF10, RNF125, RNF126, RNF128, RNF144B, RNF2, RNPC3, RNPEP, ROBO4, RORC, RPA2, RPL17, RPL21, RPL26, RPL3, RPL30, RPL31, RPL36A, RPL5, RPLP0, RPS11, RPS12, RPS26, RPS27A, RPS3A, RPS6KA6, RPS7, RPTN, RRAD, RRAS2, RRM1, RRM2, RS1, RSAD2, RSRP1, RSU1, RYBP, S100A1, S1PR1, SAC3D1, SARDH, SASS6, SAT1, SATB2, SCAMP3, SCP2, SCPEP1, SCYL2, SDC2, SDSL, SEC24C, SEMA3C, SERPINA3, SERPINB2, SERPINB5, SERPINB8, SERPINF1, SESN1, SET, SETD5, SF3B1, SFRP2, SFRP5, SFXN1, SFXN4, SH3BGRL3, SH3RF2, SH3TC1, SIPA1L3, SKA2, SKP1, SKP2, SLC12A8, SLC16A1, SLC17A5, SLC22A3, SLC23A1, SLC24A2, SLC25A13, SLC25A24, SLC25A3, SLC25A6, SLC26A3, SLC29A1, SLC2A1, SLC30A1, SLC34A1, SLC39A2, SLC39A7, SLC4A4, SLC5A1, SLC6A15, SLC7A11, SLFN12L, SLFN13, SMAD5, SMC3, SMYD2, SMYD5, SNAP25, SNAPC4, SNRPD3, SOCS7, SORBS1, SORD, SOX21, SPAG9, SPATS2L, SPHK1, SPIB, SPIDR, SPON1, SPOUT1, SPRY2, SRC, SRF, SRGAP2C, SRP72, SRSF3, SSR3, ST3GAL4, ST6GAL1, STAMBPL1, STARD8, STAT5A, STK11, STK17A, STK24, STK4, STOML1, STON1, STRN, STX7, SUB1, SUPT4H1, SUPT6H, SURF4, SYK, SYNC, SYNGR2, SYT16, TACSTD2, TAF6, TANC1, TAP1, TAPBP, TBC1D31, TBC1D8B, TCF7L1, TCP1, TDO2, TEAD3, TEK, TELO2, TENT5C, TESK2, TET2, TGFB1, TGFBR2, TGM2, TGS1, THBS4, THOC5, THOC7, TIA1, TICRR, TIMM17A, TIMP1, TIMP2, TIMP3, TIPARP, TK1, TKFC, TLE1, TLE4, TLR2, TM9SF3, TMEM106B, TMEM106C, TMEM126A, TMEM128, TMEM131, TMEM14A, TMEM268, TMEM38B, TMEM97, TMIGD1, TMPRSS4, TNF, TNFRSF10B, TNFRSF1B, TNFRSF4, TNFSF9, TNNI1, TNNT2, TNPO1, TNRC6A, TOB1, TOP3B, TOPBP1, TOX3, TP53, TP63, TPBG, TPSAB1, TRAF2, TRAF3IP2, TRAF3IP3, TRAF5, TREX1, TRIB3, TRIM21, TRIM73, TSC22D2, TSHR, TSPAN32, TSPO, TSR1, TTBK2, TUBA1A, TUBA1B, TUBB2A, TULP4, TXNDC11, TXNIP, UBB, UBE2C, UBE2E3, UBE2J1, UBE2L6, UBE2N, UBE4B, UCHL3, UGCG, UGGT1, UNG, UPK2, UQCRH, USP11, VAMP1, VAMP5, VAMP8, VCAN, VCL, VDR, VEGFC, VEZF1, VPS25, VWA8, WARS1, WAS, WDR5, WDR62, WDR70, WHRN, WNT10B, WNT4, WNT6, WNT7A, WT1, XCR1, XPC, XPO1, XRN2, YBX3, YIF1A, YJU2B, YPEL3, YPEL5, YTHDF3, YY1, ZBED5, ZBP1, ZBTB11, ZBTB16, ZBTB2, ZBTB20, ZBTB24, ZC3H12A, ZDHHC2, ZFAND6, ZFP28, ZFP36, ZFP36L1, ZHX1, ZMAT1, ZNF136, ZNF142, ZNF213, ZNF22, ZNF263, ZNF281, ZNF394, ZNF460, ZNF551, ZNF555, ZNF584, ZNF667, ZNF682, ZNF83, ZNF841, ZNFX1, ZSWIM8, ZWILCH, ZZZ3

Column: ADVS-8-2101458-s006.xlsx-S_Table_8_1_TCGA-Unnamed_93
Caption: Supporting Table 8.1  Click here for additional data file
Genes (1249): A2M, AASS, ABAT, ABCA13, ABCC3, ABCG1, ABCG2, ABHD4, ABHD5, ABLIM1, ABRACL, ACAT1, ACOX1, ACP2, ACSL1, ACSL4, ACTA2, ADAMTS6, ADCY1, ADCY7, ADGRL2, ADGRL3, ADK, ADM, AFF1, AGBL5, AGGF1, AGMAT, AHCYL1, AHRR, AIG1, AKAP1, AKR1B1, AKR1B10, ALDH1A1, ALDH2, ALDH3B1, ALDH4A1, ALDH7A1, ALDH9A1, ALPL, ANAPC15, ANG, ANKMY1, ANP32E, AP1B1, APBB2, APC, APOA1, APOC3, APOH, AQP3, ARAF, ARF4, ARF5, ARG2, ARHGAP11A, ARHGAP36, ARHGEF12, ARHGEF6, ARID4B, ARK2C, ARL4A, ARL6IP1, ARMC8, ASPH, ASPM, ASS1, ATF2, ATL3, ATP2B1, ATP5PB, AURKB, AXL, B2M, B3GALNT1, B3GNT9, B4GALT3, B4GALT4, BACH1, BAG2, BAG3, BARHL1, BARX2, BBLN, BBX, BCAR1, BCAS3, BCL7A, BHMT2, BIN1, BLK, BLOC1S2, BLVRB, BMAL1, BORCS8, BPNT2, BRSK2, BTG1, BUB3, BZW1, C10orf88, C11orf52, C18orf54, C1QTNF3, C1QTNF6, C1S, C2, C9, CA14, CA2, CA9, CACNA1C, CACNG4, CACNG5, CAD, CADM1, CADM4, CALB2, CALD1, CALM3, CAMSAP1, CAND2, CANX, CARD18, CARS1, CASP1, CASP3, CAT, CBLB, CBLC, CBX6, CCDC110, CCDC14, CCL2, CCL5, CCN1, CCNA2, CCNB2, CCND1, CCND3, CCNG2, CCNT1, CCR1, CCR3, CCR4, CCT7, CD180, CD1C, CD22, CD34, CD47, CD48, CD79A, CD9, CDC42, CDC42EP1, CDC42EP4, CDC6, CDH1, CDK1, CDK2AP1, CDK4, CDK6, CDKN1A, CDKN1C, CDKN3, CDT1, CEBPD, CELF1, CENPE, CENPN, CES2, CFAP184, CFI, CFLAR, CHD9, CHEK1, CHI3L1, CHKA, CHMP2A, CHMP5, CHN1, CHRD, CHRNE, CHST14, CHTF18, CIMIP4, CIP2A, CIT, CITED1, CITED2, CKAP4, CLDN1, CLDN19, CLDN4, CLDN6, CLDN8, CLDND1, CLEC16A, CLIC1, CLN6, CLPP, CLVS1, CMC2, CNN2, CNOT7, COL14A1, COL23A1, CORO1C, COX7A2L, COX7B2, COX7C, COXFA4L3, CP, CPA4, CPSF1, CPT1C, CRABP1, CRIP2, CRKL, CRX, CSPG5, CSTA, CTAGE1, CTBP2, CTF1, CTNNB1, CTSD, CTSH, CTSL, CTTN, CUL4B, CUL5, CXCL2, CXCL5, CXCL6, CXCL8, CXCL9, CYB5R1, CYBB, CYC1, CYP3A5, CYP4F8, CYP51A1, DAB2, DACH2, DAG1, DAGLB, DAPL1, DCK, DCN, DCT, DCTN5, DDA1, DDIT3, DDIT4, DDR1, DDT, DDX18, DDX39A, DDX3X, DDX3Y, DDX54, DECR1, DEF8, DEK, DENND1C, DENND2B, DEPDC1, DEPTOR, DESI2, DHCR7, DHRS1, DHRS11, DHRS2, DHRS4, DHRS7B, DIP2A, DIS3L, DKC1, DLGAP5, DLX5, DMPK, DNA2, DNAAF5, DNAI7, DNAJB11, DNASE1L1, DNM2, DOK6, DOP1B, DPYS, DR1, DSG2, DSTN, DUSP3, DUSP5, DUSP6, DUT, DYNC1H1, DYNLL1, DYNLT1, DYRK2, E2F3, E2F6, ECT2, EDAR, EDEM1, EDN2, EDNRB, EEF1A2, EEF1D, EEF2, EFEMP1, EFHC2, EFNB2, EGFR, EGLN3, EGR2, EHBP1L1, EIF2AK2, EIF3C, EIF3D, EIF4EBP1, EIF5A2, ELL, ELL2, EMB, ENPP6, ENSA, EPAS1, EPHA8, EPHB1, ERAL1, ERAP1, ERI2, ESD, ESPL1, ESRP1, ETHE1, ETV2, EVPL, EXOC3, EXT1, F2RL1, F2RL2, F3, FAABTP, FABP4, FABP5, FABP9, FADS3, FAH, FAM107B, FAM120A, FAM13A, FAM169A, FAM32A, FAM8A1, FANCM, FARSB, FBXO5, FBXW11, FCGRT, FERMT2, FFAR1, FGF2, FGFBP1, FGFR1, FGFR3, FGG, FGL1, FHIP2A, FHL1, FLNB, FLOT2, FLRT3, FOSB, FOSL2, FOXJ1, FOXK2, FOXN3, FOXS1, FREM2, FRMD6, FRZB, FUT4, FZD4, GAB2, GABRB3, GADD45G, GAMT, GAS1, GATM, GBP1, GCH1, GCSAM, GDI2, GDPD1, GFOD1, GGT5, GINS3, GJB5, GLA, GLCE, GLRA1, GLUL, GNA14, GNB3, GNG11, GNG2, GNG7, GNG8, GNGT1, GNMT, GPAA1, GPC1, GPC4, GPC6, GPI, GPLD1, GPR174, GPR21, GPR37, GRAMD2B, GRB10, GRB2, GRIN2A, GRIN2C, GRN, GSS, GSTA4, GSTM1, GSTM3, GSTP1, GTPBP2, GYPC, H2AC20, H2BC11, H2BC13, H3-3A, H3-3B, H4C13, H4C14, H4C8, HAS2, HAUS2, HBB, HBEGF, HBG2, HBM, HDAC10, HDAC2, HDGFL1, HEBP2, HEMK1, HERPUD1, HEXA, HEXB, HIPK2, HIVEP1, HIVEP2, HLA-A, HLA-DMA, HLA-DMB, HLA-DPA1, HLA-DPB1, HLA-DRB5, HMBS, HMGB2, HMGB3, HMGCS1, HMMR, HMX2, HNRNPC, HNRNPU, HOXA10, HOXA9, HOXB3, HOXB8, HPN, HPRT1, HS3ST1, HS6ST2, HSD17B1, HSD17B3, HSD17B6, HSPA1A, HSPA4, HTRA2, HTRA3, HUS1, HYCC1, HYOU1, ICAM1, ICOSLG, IDH1, IDH2, IFIT3, IFNA1, IFNAR2, IFNB1, IFNGR1, IFRD1, IGF1R, IGF2, IGF2BP3, IGFALS, IGFBP3, IGFBP7, IGSF21, IGSF3, IL10RB, IL15, IL17D, IL17RD, IL18R1, IL1R1, IL20, IL20RA, IL2RB, IL2RG, IL4R, IL5RA, IMPDH1, IMPDH2, INIP, INO80B, INO80D, INPP1, IRF9, ISCA1, ISCU, ISOC1, ITGA4, ITGA5, ITGAV, ITGB3, ITGB4, ITGB8, ITK, ITM2A, ITPR1, ITPR3, ITSN1, IVNS1ABP, JAK1, JAKMIP2, JAML, JAZF1, JRK, JUN, JUNB, KAT2A, KCNAB2, KCNE3, KCNJ5, KCNK10, KCNMA1, KCTD3, KDELR1, KDR, KHDRBS1, KIF15, KIF20A, KIF21A, KIF9, KIFC3, KLF13, KLF2, KLF5, KLHL23, KLHL24, KLRD1, KNG1, KPNA2, KPNA4, KRT13, KRT15, KRT23, KRT81, KRTAP9-4, KSR1, LACTB, LAD1, LAMA2, LAMA5, LAMB3, LAMP2, LAPTM5, LBX2, LDB1, LDB3, LDOC1, LEPROTL1, LGR5, LILRB3, LIMCH1, LIPA, LMBR1, LNPEP, LPAR4, LRRC8B, LRRC8C, LSM5, LSR, LTK, MAD1L1, MAD2L1BP, MAF, MAFF, MAFG, MAG, MAGED1, MAN1B1, MAN2C1, MANEA, MAP2K1, MAP2K2, MAP6D1, MAPK1, MAPK13, MAPKAPK3, MAPT, MARCO, MAT2B, MAZ, MCL1, MCM2, MCM7, MCM8, MCM9, MCTS1, MDH2, MED7, MEIS1, MELK, MEPCE, MET, MFGE8, MGAT1, MGAT2, MGMT, MGRN1, MGST2, MIB1, MICA, MILR1, MLST8, MMP10, MMP12, MMP13, MMP8, MN1, MOCS3, MPHOSPH6, MPP1, MPPE1, MR1, MRE11, MREG, MRFAP1, MRPL49, MRPS18B, MSH3, MSL2, MSR1, MT1H, MT1X, MTA1, MTHFD1, MTHFD2, MTMR9, MTRES1, MTREX, MTUS1, MXI1, MYBL2, MYC, MYD88, MYDGF, MYH10, MYH7, MYH9, MYL1, MYL12B, MYL3, MYO10, MYO5C, MYO9B, NAP1L1, NAP1L3, NAV3, NCEH1, NCKAP1, NDN, NDRG2, NDUFA12, NDUFAF7, NDUFS2, NDUFS5, NEB, NECTIN1, NECTIN2, NEK3, NEK4, NEK8, NET1, NEXN, NF1, NF2, NFE2L3, NFYC, NHERF1, NHP2, NHSL1, NIBAN2, NKX2-5, NLN, NMB, NME7, NMU, NNMT, NOL8, NOMO1, NOP10, NOTCH4, NPBWR2, NPL, NPR1, NPTX1, NR1D1, NR2F2, NR2F6, NTF3, NTHL1, NUDT12, NUDT5, NUF2, NUP160, NUP214, NUTF2, NXT1, ODF2, OLIG1, OPHN1, OPN3, OPTN, OR12D2, OR2T4, OR8J1, ORC1, OSBPL1A, OSGIN2, OSM, OSR2, OTUD3, OTUD6B, P4HA2, PANX1, PAQR4, PARP1, PARP3, PATZ1, PAX5, PBK, PC, PCBP2, PCDHGA8, PCF11, PCM1, PCNA, PCNX2, PCYT1A, PCYT1B, PDE2A, PDGFA, PDK3, PDK4, PDLIM3, PDP1, PDXK, PELI2, PERP, PFKFB1, PFKL, PFKP, PGGHG, PGK1, PGLS, PGLYRP1, PHB1, PHF21A, PHKG2, PHLPP1, PHOX2B, PHTF2, PI3, PIAS3, PID1, PIGQ, PIK3C2A, PIK3CD, PIK3R1, PKN1, PLA2G2A, PLAC8, PLCG2, PLG, PLOD3, PLPP1, PLPP3, PMAIP1, PML, PNMA2, PNRC1, PODN, POLD1, POLH, POLN, POLR2D, POLR2H, POLR3D, PON2, POP7, PPA1, PPARGC1A, PPAT, PPFIA3, PPIB, PPIF, PPL, PPM1K, PPOX, PPP1CB, PPP1R16B, PPP1R3C, PPP2CA, PPP2CB, PPP2R2A, PPP2R5A, PPP2R5D, PRDX4, PRELID1, PRICKLE2, PRKACG, PRKAR1A, PRKCA, PRKCSH, PROCR, PRPF19, PRPS1, PRR9, PRRC2A, PRSS22, PRSS3, PRXL2A, PSAP, PSMB6, PSMB8, PSMB9, PSMC1, PSMC3, PSMC4, PSMD10, PSMD7, PSMD8, PSMD9, PSME4, PSTPIP1, PSTPIP2, PTCD3, PTCH2, PTEN, PTGFR, PTGIS, PTK2, PTPN12, PTPN22, PTPN6, PTPRC, PTPRN2, PXN, PYCARD, PYGL, QKI, QPCT, RAB11FIP2, RAB1A, RAB27A, RAB3B, RAD50, RAD51AP1, RAF1, RALGAPA2, RAPGEF6, RASGRP2, RB1, RB1CC1, RBBP4, RC3H2, RCC2, REC8, REPS2, RESF1, REV3L, RFC3, RFC4, RFK, RFX7, RFXAP, RGS16, RGS2, RHEX, RHOBTB3, RIC8B, RIN2, RNASEH2A, RNF115, RNF128, RNF144B, RNF19B, RNF43, RNF7, RORA, RP9, RPA3, RPL10, RPL13, RPL13A, RPL19, RPL22, RPL27, RPL29, RPL36A, RPLP0, RPLP2, RPS13, RPS28, RPS4X, RPS6KA5, RRM2, RSRP1, RUVBL2, S100A10, S100P, S1PR1, S1PR5, SAMHD1, SAP18, SAP30BP, SAV1, SAYSD1, SCGB1D2, SCRN3, SDC4, SDHA, SEC14L1, SEC24B, SELPLG, SEMA3B, SEMA7A, SERPINB5, SERPINB6, SERPINB7, SERPINB9, SERPINE1, SERPINH1, SESN3, SFI1, SFPQ, SFRP5, SGCB, SGMS1, SGSH, SGTB, SH3BGRL, SHC4, SHH, SIAH2, SIK1, SKP1, SKP2, SLAIN1, SLC13A3, SLC15A2, SLC16A5, SLC16A6, SLC16A7, SLC18A3, SLC1A4, SLC20A1, SLC25A1, SLC25A16, SLC25A30, SLC26A4, SLC29A1, SLC2A3, SLC2A8, SLC32A1, SLC35A1, SLC35B2, SLC37A2, SLC38A1, SLC38A3, SLC44A4, SLC46A2, SLC66A3, SLC6A12, SLC7A6OS, SLC9A2, SLPI, SLX4IP, SMAGP, SMC6, SNRK, SNRPF, SNUPN, SNX18, SNX4, SOCS2, SOCS3, SOD1, SOD3, SON, SORD, SOS1, SOX15, SPC25, SPDYE5, SPG21, SPHKAP, SPINK8, SPRY1, SRD5A1, SRGAP1, SRP72, SRPRA, SRPRB, SRPX, SRSF4, SRSF6, SS18L2, SSBP2, SSH3, ST7L, ST8SIA4, STAM, STARD7, STAT1, STAT3, STAT5B, STBD1, STIP1, STK17B, STMN3, STS, STX1A, STX5, STX6, STXBP2, SUCLG2, SULF1, SULT1E1, SULT2B1, SULT4A1, SUPT4H1, SUPT5H, SWAP70, SWT1, SYCP1, SYNGR1, SYNJ2, TAC1, TAF9, TAGAP, TAGLN2, TAP1, TARBP1, TARP, TBC1D15, TBC1D9, TBCE, TCEANC, TCF7L2, TDO2, TEP1, TES, TESMIN, TEX15, TFB2M, TFCP2, TFPI2, TGFB1I1, TGFBR3, TGIF1, TGIF2, THBD, THBS2, THOP1, THRSP, THYN1, TIMELESS, TIMM17A, TIMM9, TIMP2, TIMP4, TKT, TLE2, TLE5, TLK2, TLR3, TMED5, TMEFF1, TMEM121, TMEM143, TMEM147, TMEM171, TMEM176A, TMEM38B, TMEM98, TMEM9B, TMPRSS15, TMT1A, TNFAIP3, TNFRSF14, TNFRSF21, TNFRSF8, TNFSF13, TNKS, TNNI1, TNNT2, TNNT3, TNPO1, TNS1, TOB2, TOMM20, TOMM70, TOP1MT, TOP2A, TPR, TPST2, TRAF1, TRAF5, TRAM1, TRHDE, TRIB1, TRIB3, TRIM23, TRIM25, TRIM36, TRIM5, TRIP13, TRMT112, TRMT61A, TRPV6, TSC22D1, TSC22D3, TSLP, TSPAN3, TSPAN31, TTC22, TTC9, TTL, TTN, TUBA4A, TUBB, TUFT1, TUSC3, TXNRD1, TYMS, TYRO3, TYRP1, U2AF1, UBA1, UBA2, UBA52, UBE2B, UBE2C, UBE2I, UBE2L3, UBE2S, UBE2U, UBLCP1, UCP2, UGDH, UNC119, UNC50, UNG, UPF3B, UPP1, USP14, USP34, USP6NL, UTP25, VAMP1, VARS1, VAT1, VAV3, VCAM1, VCAN, VCF1, VDAC3, VGF, VGLL2, VIM, VKORC1L1, VTCN1, VWF, WASF1, WASL, WDR12, WDR82, WFIKKN2, WNT10A, WNT5A, WSB1, WSB2, XTBD1, YBX1, YLPM1, YPEL2, YPEL3, YWHAB, ZBTB18, ZDHHC2, ZDHHC24, ZFP36, ZFP36L1, ZFP42, ZFR, ZFTRAF1, ZFYVE9, ZIC3, ZMAT3, ZNF143, ZNF235, ZNF320, ZNF345, ZNF410, ZNF483, ZNF583, ZNF667, ZNF711, ZNF777, ZNF84, ZNF880, ZYX

Column: ADVS-8-2101458-s006.xlsx-S_Table_8_1_TCGA-Unnamed_94
Caption: Supporting Table 8.1  Click here for additional data file
Genes (1224): ABCA3, ABCA8, ABCB6, ABCC2, ABR, ACAA2, ACAN, ACAP2, ACHE, ACOT2, ACP1, ACP6, ACSL5, ACSM3, ACTA1, ACTB, ACTG1, ACVRL1, ADAM23, ADAM33, ADCY2, ADD3, ADGRG3, ADHFE1, ADIG, ADORA3, AFDN, AFF1, AFG2A, AGAP1, AGR2, AHR, AJUBA, AKAP1, AKAP12, AKAP13, AKR1A1, AKR1B10, ALAS1, ALDH1L1, ALDH7A1, ALDH9A1, ALDOB, ALKAL1, ALKAL2, ANAPC11, ANGEL2, ANK3, ANKRD39, ANKRD9, ANOS1, ANP32A, ANP32B, ANXA4, APBB2, APC, APLP2, APOD, APOE, APOL2, APP, ARAF, ARFGAP3, ARG1, ARHGAP29, ARHGEF10, ARHGEF26, ARID3B, ARID4B, ARID5B, ARL5C, ARMC8, ARMCX2, ARNT2, ARPC5L, ARPP19, ARSJ, ARSL, ARTN, ASAH1, ASB15, ASGR2, ASPN, ASTN2, ATF3, ATP10B, ATP11A, ATP1B1, ATP5MF, ATP6V0A2, ATP6V0E1, ATP6V1C1, ATP7B, ATP8A1, ATXN1, ATXN7L3B, AURKA, AURKB, B3GNT8, B4GALNT1, BAX, BBLN, BCAS2, BCKDHA, BCL3, BCLAF1, BCOR, BIK, BLCAP, BLTP2, BMP5, BMP7, BMP8A, BMPR2, BNIP3, BNIP3L, BRCA1, BST1, BTBD1, BTD, BUB1, BUB1B, C1RL, C1orf115, C5orf15, CA10, CA14, CA5A, CABLES1, CACNG4, CADM1, CALD1, CALM1, CALR, CAMK2D, CAP1, CAPZA1, CARS1, CASP2, CASP6, CASP7, CASQ2, CAV1, CAV2, CBX7, CCDC80, CCNA2, CCNB2, CCNG2, CCNT1, CCR2, CCR4, CCT6A, CD14, CD160, CD163, CD164, CD180, CD1D, CD276, CD320, CD44, CD81, CD83, CDA, CDC25A, CDC34, CDC40, CDC42EP1, CDC5L, CDH1, CDH3, CDK20, CDK5, CDK5R1, CDKN1A, CDKN1C, CDO1, CDT1, CEACAM1, CEACAM3, CEBPD, CELF2, CENPU, CEP135, CEP43, CEP55, CEP57, CEP68, CES2, CFAP251, CFAP45, CFAP97, CFLAR, CGA, CH25H, CHAF1A, CHLSN, CHRAC1, CHST10, CHST2, CITED1, CITED2, CITED4, CKAP5, CLDN1, CLDN2, CLDN7, CLDN8, CLTA, CLTB, CLTC, CLU, CMIP, CNGA4, CNN1, CNPY4, CNR1, COL12A1, COL13A1, COL1A1, COL1A2, COL2A1, COL4A5, COL5A3, COL6A1, COLEC12, COLGALT1, COMP, CORO1A, COX5A, COX6B1, COX7A2, CPA4, CPB1, CPPED1, CPVL, CRABP1, CRACDL, CREB1, CREB3, CREB3L4, CREBRF, CRHBP, CRYAB, CSK, CSNK1G3, CTLA4, CTRB1, CTSB, CTSC, CTSE, CTTN, CUL1, CX3CL1, CXADR, CXCL10, CXCL14, CXCL5, CXCL8, CXCL9, CXCR3, CYB5A, CYBRD1, CYC1, CYFIP2, CYGB, CYP11A1, CYP2S1, CYTH1, CYTIP, DBNL, DCT, DCTN1, DDI2, DDX5, DDX51, DENR, DGLUCY, DHFR, DHPS, DHRS7, DHX40, DHX9, DIAPH2, DIPK1A, DIRAS1, DISC1, DNAAF3, DNAJB13, DNAJB9, DNAJC15, DNAJC17, DOCK11, DOCK4, DOLK, DPYSL2, DRD3, DSC2, DUOX2, DUSP14, DYM, E2F2, ECHDC2, ECT2, EDN2, EDN3, EEF1A2, EFHD1, EGFR, EIF1AD, EIF2S1, EIF3A, EIF3F, EIF3H, EIF4G1, EIF5A2, ELAVL3, ELN, ELOVL6, EMC1, ENDOU, ENO1, ENTPD2, EP300, EPB41L1, EPB41L2, EPB41L4B, EPHA2, EPHB3, EPHB6, EPRS1, EPS15, EPS8L1, ERCC1, ERICH1, ERRFI1, ESPN, ESR1, ESRRB, ETFB, ETFDH, EWSR1, EXPH5, EYA1, EZR, F2, FABP4, FABP5, FAS, FASLG, FASN, FCGR3B, FCN2, FDPS, FFAR3, FGA, FGF12, FGF19, FGF23, FGF6, FGFR4, FHL1, FHL2, FHOD1, FKBP4, FMR1, FNDC5, FOS, FOSL2, FOXC1, FOXD1, FOXI2, FOXS1, FPGT, FPR1, FREM2, FRMD4B, FSCN2, FST, FTL, FZD2, FZD6, GAB1, GADD45A, GADD45G, GALC, GALE, GALM, GALNT2, GATA3, GATA5, GATM, GBP1, GBP2, GCLM, GDA, GDE1, GFRA1, GGA3, GGTA1, GHRL, GINM1, GINS3, GJA1, GLB1, GLDN, GLMP, GLRX, GM2A, GMNN, GNAI1, GNAS, GNB4, GNG2, GNGT2, GNS, GORASP2, GP2, GPAA1, GPC5, GPR137B, GPR161, GPR180, GPRASP3, GPRC5B, GREB1, GRIK3, GRIN2B, GRIP2, GRK2, GRK4, GRN, GSN, GSS, GSTO1, GTF3C4, GUCY1A1, GUCY1B1, GXYLT1, H1-2, H2BC12L, H2BC15, H2BC18, H4C14, H4C2, H4C8, HAT1, HBP1, HCLS1, HDIP1, HECW2, HEPACAM2, HEPHL1, HERC4, HES2, HGD, HIGD1A, HIPK1, HIPK2, HK1, HK2, HLA-B, HLA-DOB, HLA-DPB1, HLA-DRB1, HMGA1, HMGA2, HMGCR, HMGN3, HMMR, HNRNPA1, HNRNPDL, HOMER3, HOXA7, HOXC11, HP1BP3, HPCAL1, HPGD, HPGDS, HPS6, HSD11B2, HSD17B11, HSD17B6, HSD3B1, HSH2D, HSPA2, HSPB1, HSPB7, HSPG2, HTATSF1, IAH1, ICAM1, ID3, IDH1, IDH2, IDO1, IFI44, IFIT2, IFITM1, IFITM2, IFNA17, IFNA2, IFNA21, IFNAR1, IFNAR2, IFT20, IGF1, IGF2BP1, IGF2BP3, IGFBP1, IGFBP7, IKBKG, IKZF2, IL11, IL11RA, IL15, IL16, IL17B, IL6R, IL6ST, INHBE, INPP5E, INPPL1, INSR, INTS13, IPO7, IRF7, IRF8, IRX3, IRX5, ISLR, ISLR2, ITGA5, ITGA8, ITGAL, ITGB6, IYD, JAK2, JAM3, JARID2, JUN, KAT7, KAZN, KCND3, KCNH2, KCNJ14, KCNJ4, KCNK1, KCNMB3, KCTD5, KDF1, KDM1A, KDM7A, KEL, KIAA0930, KIF11, KIF23, KIF2A, KIF2B, KIF4A, KIZ, KLHL7, KMT2C, KPNB1, KRAS, KRCC1, KRT14, KRT16, KRT19, KRTAP9-2, KRTAP9-8, LAMA1, LAMA3, LAMC2, LCK, LDHA, LDLR, LDLRAD4, LEF1, LEKR1, LEPR, LGALS2, LHX6, LILRB3, LILRB4, LIMK2, LIMS2, LITAF, LMCD1, LMNA, LMO7, LPAR6, LPIN1, LRRC32, LRRFIP1, LTA, LTB, LTN1, LUM, LYRM7, MACF1, MACROH2A1, MAD2L1, MAFA, MAGED1, MAMDC2, MAP2K2, MAP2K7, MAP3K14, MAPK1, MAPK3, MARCO, MARF1, MC3R, MCCC1, MCHR1, MCM5, MCOLN2, MCTS1, MDC1, ME1, MED15, MED27, MESP2, METTL6, MGAT1, MGAT2, MGME1, MGP, MITF, MLEC, MLF1, MLPH, MMP15, MMP9, MMUT, MOB2, MPHOSPH6, MR1, MRC1, MRE11, MRPL12, MRPL16, MRPL52, MRPS17, MRPS30, MSH3, MSI2, MSMB, MT1M, MTAP, MTFP1, MTHFD1, MTHFR, MTUS2, MXD1, MXI1, MXRA5, MXRA8, MYB, MYBPC1, MYCL, MYCN, MYD88, MYH6, MYL12B, MYLK2, MYO1A, MYO1B, MYO1F, MYOM1, MZT1, NAA50, NAP1L4, NASP, NCAN, NCAPH, NCAPH2, NCF4, NCOA3, NDC1, NDC80, NDFIP1, NDRG2, NDST4, NDUFA13, NDUFA7, NDUFAF1, NDUFS1, NDUFS6, NEBL, NECTIN2, NEDD4L, NEGR1, NELL2, NEUROD1, NFE2L3, NFIB, NFIC, NFIL3, NFKB2, NFKBIA, NFKBIZ, NGDN, NINL, NIPA1, NKAIN4, NMI, NOP53, NOVA1, NPAS2, NPAS4, NPC2, NPR3, NPSR1, NPTX2, NQO1, NR1D1, NR3C1, NR4A1, NREP, NRP2, NSMAF, NT5C3A, NT5E, NTPCR, NTSR2, NUCB1, NUDC, NUDT15, NUDT3, OAT, ODF2L, OGFOD1, OGT, OLFM1, OLFM4, OPHN1, OR52B6, OR8U3, ORC1, ORC5, ORM1, ORM2, OSMR, OSR1, OTC, OVOL2, OXA1L, P2RX5, P3H2, P4HA2, PA2G4, PAFAH1B3, PARD6G, PATJ, PAWR, PBX2, PBX3, PCCA, PCCB, PCGF1, PCGF2, PCLAF, PCNA, PCNT, PCYT2, PDCD4, PDE1B, PDE3A, PDGFB, PDGFRA, PDP1, PDZD11, PDZK1, PEA15, PEG3, PELI1, PEX16, PGBD5, PGGHG, PGK1, PGS1, PHIP, PI15, PIF1, PIGY, PIGZ, PIK3CD, PIK3CG, PIK3R2, PIM1, PIM3, PIWIL1, PKHD1L1, PKN1, PLA2G2A, PLAUR, PLCB2, PLEKHG2, PLET1, PLK3, PLOD2, PLPP1, PLPP6, PLTP, PLXNC1, PMAIP1, PMEL, PNOC, PNP, POFUT1, POLA1, POLA2, POLQ, POLR1B, POLR1C, POLR2E, POLR2I, PON2, PPA1, PPARD, PPP1CA, PPP1CB, PPP1CC, PPP1R11, PPP1R26, PPP2R1A, PPP2R3A, PPP2R5B, PPP3CC, PPT1, PRDM4, PRDX2, PRDX3, PRDX6, PRELP, PRKACA, PRKAR2B, PRKCD, PRKCI, PRKN, PRNP, PRPF4, PRPSAP1, PRR11, PRR13, PRR16, PRRC2C, PRRX1, PSAP, PSEN2, PSMA1, PSMA4, PSMA6, PSMB2, PSMB9, PSMC5, PSMD11, PSMD12, PSMD5, PSMD8, PSME4, PSMF1, PTGER3, PTK2B, PTPN13, PTPN14, PTPRK, PTPRR, PTTG1IP, PUF60, PVALB, PWWP2B, PYGL, QSOX1, R3HCC1L, RAB11A, RAB11FIP3, RAB14, RAB26, RAB40B, RAB5C, RAB5IF, RAB9B, RABGAP1L, RAC2, RACGAP1, RAD51, RAG1, RAG2, RANBP1, RAP1GDS1, RARA, RARB, RARRES1, RASAL1, RASGRF2, RASGRP2, RBBP8, RBM12, RBM3, RCAN1, RCHY1, REEP6, RELA, REM2, RER1, RERG, RFC2, RFC5, RFLNB, RFXANK, RGS10, RGS13, RHCG, RHOA, RHOB, RHOH, RILP, RIN3, RIPK3, RIT1, RNASE1, RNF139, RNF166, RNF217, RPA1, RPL10A, RPL12, RPL23A, RPL30, RPL37A, RPLP0, RPLP1, RPS14, RPS20, RPS24, RPS27A, RPS28, RPS3, RPS4Y1, RPS6KB2, RPTOR, RRAGD, RRAS2, RSRC2, RTKN2, RTL8C, RTN4IP1, RUBCN, RUNX1, RXRA, S100A10, S100A14, SAC3D1, SAMD9L, SAP30, SAR1A, SAT1, SAYSD1, SCAMP1, SCARB2, SCG3, SCYL2, SDHA, SEC23A, SEC62, SELP, SEMA4A, SERPINE1, SERTAD4, SET, SETX, SFN, SFPQ, SFTPC, SGCA, SGIP1, SGMS2, SGPL1, SH3BGR, SH3BGRL, SH3KBP1, SHB, SHC1, SIDT1, SKIC2, SLC15A5, SLC16A1, SLC16A14, SLC18B1, SLC1A4, SLC20A2, SLC22A17, SLC24A3, SLC26A6, SLC29A1, SLC29A4, SLC2A10, SLC2A3, SLC35D1, SLC35F6, SLC39A14, SLC40A1, SLC43A1, SLC4A11, SLC4A4, SLC52A2, SLC5A3, SLC66A2, SLC6A11, SLC75A1, SLC7A1, SLC7A10, SLC7A6, SMAD1, SMAD3, SMAGP, SMG6, SMR3A, SNAI2, SNRPB, SNRPE, SNRPN, SNTA1, SNX13, SNX24, SOAT1, SOCS3, SOS1, SOX4, SP100, SPAG5, SPAG9, SPEF2, SPON1, SPP1, SPRY1, SQLE, SRD5A1, SREBF1, SRL, SRPK2, SRSF1, SRSF5, SRSF7, SSBP4, SSH1, SSR1, ST3GAL5, ST6GALNAC3, STAM2, STAT3, STAT5A, STAT6, STIP1, STK10, STK25, STRA6, STX11, STX17, STXBP1, SUCLG2, SUZ12, SYCE1, SYCP2, SYNE2, SZRD1, TAAR9, TAF1, TAF10, TAP1, TATDN2, TBC1D1, TBC1D8B, TBCK, TBK1, TBL1XR1, TBL2, TCEAL8, TCF15, TCIM, TEAD1, TEP1, TERF1, TFAP2A, TFAP2C, TFCP2L1, TG, TGFBR1, TGIF1, THAP5, THBS1, THOC5, THOP1, TIAM1, TIGAR, TIMP1, TJP2, TK1, TKFC, TLE3, TLR10, TLR4, TM7SF2, TM9SF4, TMBIM6, TMEM143, TMEM204, TMEM248, TMEM255A, TMEM50B, TMEM63A, TMEM97, TMT1A, TNFRSF10C, TNFRSF1A, TNFRSF1B, TNFRSF4, TNFSF9, TNIP1, TOB1, TOB2, TOMM70, TOR1AIP2, TPM1, TPR, TPSAB1, TPX2, TRAF3IP2, TRAF4, TRAPPC3, TRAPPC9, TRIB3, TRIM36, TRIM54, TRIM6, TRIM7, TRNP1, TRPM5, TRUB2, TSG101, TSKU, TSLP, TSNAX, TSPAN2, TSPAN31, TSPAN5, TSPAN7, TTC9, TTK, TTLL12, TUBA4A, TUBA8, TUBB, TUBB2B, TUBB6, TUBG2, TUT4, TXNDC5, TYROBP, U2SURP, UBE2D2, UBE2G1, UBE2H, UBE2J1, UBE2N, UBE2Q1, UBE2QL1, UBE2T, UCK2, UGT8, UNG, UQCR11, UQCRC2, UQCRFS1, USP32, USP53, VAMP7, VAMP8, VAV1, VCAN, VDR, VIM, VIRMA, VPS45, VRK1, VSX1, WASHC5, WDR62, WDR91, WIPI1, WNT4, WNT5A, WNT5B, WNT7B, WSB2, WT1, WWTR1, XPO1, XRN2, YEATS4, YES1, YJU2, YKT6, YPEL2, YPEL3, YWHAZ, YY1AP1, ZBTB1, ZBTB47, ZFYVE27, ZMAT3, ZNF322, ZNF331, ZNF395, ZNF414, ZNF469, ZNF516, ZNF704, ZNFX1, ZSCAN31
